Paper: PMC3128098
Source: Rummagene, which extracts columns of genes from supplementary tables. Genes are given as human symbols even where the study used another organism, and not in the table's order.

Column: pgen.1002142.s001.xlsx-Sheet1-Unnamed_3
Caption: [15], although a summary of individual study quality control is available as part of **Table S1**  Summary of results for fixed and random effects meta-analysis, as estimates of effect heterogeneity across cohorts and SNP used at the Do et al replication stage.(XLSX)  Click here for additional data file
Genes (5): MMP16 GPNMB STBD1 NMD3 FGF20
